Paper: PMC5962842
Gene lists read by software from the paper's tables and supplementary files (Rummagene). Names were converted to human gene symbols, whatever the organism studied; row order is not kept.

Column: ol-15-05-7617.nxml--Gene
Caption: relative quantification was evaluated using the 2−ΔΔCq method (8). The primers are listed in **Table I**  Primers used for reverse transcription-quantitative polymerase chain reaction analysisCDX2MUC2KLF4Villin1SHPGAPDH
Genes (5): CDX2, KLF4, GAPDH, MUC2, NR0B2
